Paper: PMC8490523
Gene lists read by software from the paper's tables and supplementary files (Rummagene). Names were converted to human gene symbols, whatever the organism studied; row order is not kept.

Column: thnov11p9705s2.xlsx-H_L-GeneName
Caption: Supplementary table 2  Click here for additional data file
Genes (70): AGR2, AKR1B1, ALCAM, ALDH1A3, ANXA13, ANXA3, ASS1, BASP1, BCAT1, CA12, CA2, CASP7, CD55, CD59, CDK6, CEACAM5, CPS1, CREG1, CRIP2, CTNNB1, DECR1, EFHD1, EHBP1, ENO3, EPCAM, EPHX1, FBXO2, FERMT2, FKBP5, GFPT2, GLS, GSTM3, HDHD2, HPGD, HSPA2, IREB2, IRGQ, ISYNA1, KANK2, LGALS3BP, LIMCH1, LXN, MUC5AC, NAMPT, NHERF2, NLRP2, NT5E, OCIAD2, OPA3, PDE3A, PLOD2, PYCARD, RABEPK, RAP1GAP, ROBO1, RPIA, S100P, SERPINB5, SLC30A1, SPTBN1, SULT2B1, TAGLN, TESC, TFPI2, TGFBI, TGM2, TMSB4X, TNS4, TPD52L1, VAMP8

Column: thnov11p9705s2.xlsx-M_L-GeneName
Caption: Supplementary table 2  Click here for additional data file
Genes (78): ACTN4, AFAP1L2, AGR2, ALCAM, ALDH1A3, ANPEP, ANXA3, APEH, ASS1, BCAT1, BCAT2, CA2, CASP7, CD38, CD55, CD9, CDK6, CEACAM5, CEACAM6, CNTN1, CPS1, CRIP2, CTNNB1, CUTA, DAGLB, DECR1, DHCR7, EBP, EPB41L2, ERMP1, ETHE1, EVPL, FAM107B, FAM3C, FBXO2, GSN, HGD, HMGN3, HNF1B, ITGA3, ITGB5, KRT17, LGALS3BP, LLGL2, LRRC8A, LSS, MAP1B, MBOAT7, MGST2, NLRP2, OPA3, PKP3, PLEKHA2, PYCARD, RAB11FIP1, RAB27B, RAI14, ROCK2, RPIA, RPS4Y1, S100A4, SCD, SERPINB5, SET, SLC30A1, SPINT2, SULT2B1, SURF1, TAGLN, TESC, TFPI2, TGM2, TMEM106B, TMSB4X, TP53I3, TPM1, TUBA4A, TUBB2A

Column: thnov11p9705s2.xlsx-H_L_M_L-GeneName
Caption: Supplementary table 2  Click here for additional data file
Genes (29): AGR2, ALCAM, ALDH1A3, ANXA3, ASS1, BCAT1, CA2, CASP7, CD55, CDK6, CEACAM5, CPS1, CRIP2, CTNNB1, DECR1, FBXO2, LGALS3BP, NLRP2, OPA3, PYCARD, RPIA, SERPINB5, SLC30A1, SULT2B1, TAGLN, TESC, TFPI2, TGM2, TMSB4X
